Source: Rummagene, which extracts columns of genes from supplementary tables. Genes are given as human symbols even where the study used another organism, and not in the table's order.

Genes (35): ABCD2 ARG1 C1QA CCL2 CCR1 CD83 CLEC12A CP CSF3 CSF3R CXCL10 CXCL3 CYP11A1 DDIT4 FOSB FPR1 GPAT3 GPR183 HP IL1R1 IL1RN ITGAL NOTCH1 NUPR1 P2RY13 PRDM1 RILP SERPINF1 SIGLEC9 SLC13A3 SLC36A2 TBXAS1 TNFRSF4 TRIB3 TXNIP
Column: 12989_2021_420_MOESM3_ESM.docx-0-Symbol
Caption: DEGs (51.5 % of the total DEGs) were engaged in metabolism, and 18 DEGs (2**3**)  Additional file 3: Supplementary Table 3. Ingenuity Pathway Analysis-based profiles of transcriptome of BV2 cells treated with MNPs@SiO2(RITC)

Genes (16): AHR GHITM GRK1 MAPK10 MYLK P2RY12 P2RY13 PCK2 SERINC2 SGK1 SLC1A4 SLC36A2 SLC39A4 SLC6A9 SRC TENM1
Column: 12989_2021_420_MOESM5_ESM.docx-0-Symbol
Caption: 100 and 10 µg/ml MNPs@SiO2(RITC)-treated cells compared to non-treated cells (Fig. 2c, Supplementary Tables **5**)  Additional file 5: Supplementary Table 5. Ingenuity Pathway Analysis-based profiles of transcriptome and amino acids of BV2 cells treated with MNPs@SiO2(RITC)

Paper: PMC8359100
